Source: Rummagene, which extracts columns of genes from supplementary tables. Genes are given as human symbols even where the study used another organism, and not in the table's order.

Genes (12): ALKBH5, FTO, METTL1, METTL14, METTL3, NSUN2, VIRMA, WDR4, WTAP, YTHDF1, YTHDF2, YTHDF3
Column: fcell-09-777007.nxml--Modification_regulator
Caption: modification in the pathogenesis of HCC, as the research focus and emerging direction in **Table 1**  A summary of known RNA epigenetic modifications and potential targets in HCCMETTL3METTL14WTAPVIRMAFTOALKBH5YTHDF1YTHDF2YTHDF3NSUN2TET1/TET2METTL1WDR4Unknown

Paper: PMC8586511
